Paper: PMC4277706
Gene lists read by software from the paper's tables and supplementary files (Rummagene). Names were converted to human gene symbols, whatever the organism studied; row order is not kept.

Column: emss-58994.pdf-0-Gene
Genes (9): SLCO1B3 VKORC1 CYP4F2 KIF6 SLC28A1 ARAP2 CYP3A43 GSTM3 NAT2

Column: emss-58994.pdf-1-FMO2
Genes (14): CRIP3 CHST10 CYP2F1 SLC5A6 SLC22A5 ABCB4 CYP2E1 PPARD ABCG1 FMO2 KCNJ6 SLC7A7 XDH SLC22A13

Column: NIHMS58994-supplement-1.docx-12-Gene; NIHMS58994-supplement-1.docx-13-Gene
Caption: MKK (Figure 1). The WETH cluster was relatively farther from the middle-eastern population clusters (**Supplementary Figure 1**)
Genes (11): KCNJ6 PPARD CYP2F1 CYP2E1 XDH SLC7A7 SLC5A6 SLC22A5 CRIP3 ABCG1 SLC22A13
